Paper: PMC12641484
Gene lists read by software from the paper's tables and supplementary files (Rummagene). Names were converted to human gene symbols, whatever the organism studied; row order is not kept.

Column: biolopen-14-062039-TableS2.xlsx-Table_S2-Unnamed_9; biolopen-14-062039-TableS2.xlsx-Table_S2-Unnamed_11
Genes (93): ZRANB1, MCF2L, TRMT1L, MAPKBP1, COL4A6, PRKN, LINS1, PRKCQ, NRG3, ADCY1, GRB14, HGFAC, CAPN5, ANKRD29, TRMT5, MAFA, INPP5A, CADPS2, DMRT1, FZD4, SLC38A6, CTBP2, GFM1, TM4SF18, NLGN4X, ACBD6, RPS6KA2, DAD1, PLEKHA1, XKR6, ORAI1, MED13, RBM18, NDUFA8, RNF2, PAQR9, SCIN, SH2B3, NXN, KCNK9, LRRC34, AOAH, GLOD4, BRIP1, PAPSS1, DICER1, PIK3C2G, GNAS, TAB3, BTBD6, ARHGEF16, BPGM, MORN3, LPIN1, CYP1B1, TBC1D22A, BRF1, NIBAN1, RB1CC1, PCGF5, INTS2, ATG4A, DOK7, DACT1, EGR2, HMGB3, XK, MYNN, TEDC1, SLC9A5, LRP8, RFC4, CERS3, PNLIPRP1, PNLIPRP3, OPCML, CP, LANCL3, PNLIPRP2, HTRA3, PNLIP, LRRC31, METTL25, TMEM174, EDEM3, HIPK2, MRRF, HPS3, U2SURP, TM4SF1, ARHGEF40, AJAP1, RERG
